Paper: PMC11410565
Source: Rummagene, which extracts columns of genes from supplementary tables. Genes are given as human symbols even where the study used another organism, and not in the table's order.

Column: fonc-14-1420176.nxml-Table_2-Gene
Genes (27): VHL, RET, TP53, BRCA2, BRCA1, TSC1, STK11, MUTYH, BMPR1A, TSC2, TMEM127, MSH6, PTEN, SMAD4, MEN1, NF2, PMS2, PALB2, SDHD, WT1, APC, SDHB, MAX, MLH1, MSH2, SDHC, RB1

Column: fonc-14-1420176.nxml-Table_3-Gene
Genes (8): PALB2, SDHD, MSH2, MUTYH, BRCA2, PMS2, VHL, BRCA1
